Paper: PMC11705484
Gene lists read by software from the paper's tables and supplementary files (Rummagene). Names were converted to human gene symbols, whatever the organism studied; row order is not kept.

Column: CTM2-15-e70137-s001.docx-2-Gene
Genes (7): GAPDH, HMOX2, TRMT61A, YTHDC1, YTHDF1, YTHDF2, YTHDF3
